Paper: PMC4080516
Source: Rummagene, which extracts columns of genes from supplementary tables. Genes are given as human symbols even where the study used another organism, and not in the table's order.

Column: srep05416-s1.pdf-4-RASD1
Caption: Supplementary InformationSupporting information
Genes (33): KCTD11, GADD45B, ZNF425, LIF, PDGFA, GNG7, HEYL, NPTX2, RAPGEF3, SERPINB2, HES4, VEGFA, SERTAD1, FST, IER5L, IGFBP6, FBXO2, ID4, MMP9, CAMK2N1, RFPL2, NRCAM, EFNA1, DDIT3, EOLA1, TIMP1, SNAP25, LOXL4, CXXC5, HES1, FOS, ZBTB1, TSC22D4
